Paper: PMC5750592
Gene lists read by software from the paper's tables and supplementary files (Rummagene). Names were converted to human gene symbols, whatever the organism studied; row order is not kept.

Column: pathogens-06-00068.nxml--Gene_Name
Caption: expression while infection in the presence of Biomos (Biomos/+Lm) led to repression of expression (**Table 3**)  Comparative transcriptomics of Biomos differentially expressed genes in HMO/+Lm and Biomos/+Lm following 60 min of infection. Genes with no significant differential expression are denoted by “ns” and their corresponding LogCPM, p-value and FDR values are denoted by “--.” Significance is defined as FDR ≤ 0.05. Gene IDs are provided where possible. Ensembl IDs of each gene are listedp-ValueENSG00000180667ENSG00000204388ENSG00000204389ENSG00000120694ENSG00000186480ENSG00000101843ENSG00000118503ENSG00000100906ENSG00000177606ENSG00000116717ENSG00000265972ENSG00000105835ENSG00000229644ENSG00000163659ENSG00000135535ENSG00000006625ENSG00000170345ENSG00000183779ENSG00000257315ENSG00000067082ENSG00000135486ENSG00000198242ENSG00000277209ENSG00000171421ENSG00000239808ENSG00000205312ENSG00000234851ENSG00000226377ENSG00000231335ENSG00000246422ENSG00000228598ENSG00000279602ENSG00000259001ENSG00000269888ENSG00000110700ENSG00000264577ENSG00000274012ENSG00000282885ENSG00000283148ENSG00000250055
Genes (23): CD164 DNASE1L3 FOS GADD45A GGCT HNRNPA1 HSPA1A HSPA1B HSPH1 INSIG1 JUN KLF6 MRPL36 NAMPT PSMD10 RPL23A RPS13 TIPARP TNFAIP3 TXNIP YOD1 ZBED6 ZNF703

Column: pathogens-06-00068.nxml--Ensembl_ID
Genes (23): CD164 FOS GADD45A GGCT HNRNPA1 HSPA1A HSPA1B HSPH1 INSIG1 JUN KLF6 MRPL36 NAMPT NFKBIA PSMD10 RPL23A RPS13 TIPARP TNFAIP3 TXNIP YOD1 ZBED6 ZNF703
